Gene lists read by software from the paper's tables and supplementary files (Rummagene). Names were converted to human gene symbols, whatever the organism studied; row order is not kept.

Genes (28): COG7 STK3 DYNC1H1 TOPBP1 SNRPG PSMD2 PSMC4 EFTUD2 PLK2 HNRNPK IPO5 FUT9 INCENP GMNN SRSF1 BRAF COPS6 CDC40 CSNK2B EZR HINFP SNRNP200 CTNNBL1 PPL TIMELESS AURKA COPB1 FYTTD1
Column: mmc1.pdf-0-DDB1; mmc1.pdf-1-DDB1; mmc14.pdf-5-DDB1; mmc14.pdf-6-DDB1

Genes (61): SGO2 HSD17B11 GNA11 PLK2 MAPRE3 PPL RAVER1 KCNN2 EPHA7 BRIP1 MCRS1 PCDHA6 PHKA1 EFNA2 IPO5 IGF2BP2 SMARCA4 ATP4A TJP3 STK11 DENR IL17RD TMC2 CRB3 NACC1 DOCK6 TAF5L ACVR1B KCNAB3 EZR FDPS RCE1 PLPP1 CCDC18 SASS6 CLK2 DPP9 NME1 SHMT2 SRPX GPBP1L1 DCTN3 MREG MSH6 TLE2 LPL RCOR2 PEAK3 KIF5B CALM2 SLC35E2B PRKACA ZBTB7A CLPS FZD4 GAB1 CNN1 USP14 PPP2R5D EMD GATAD2B
Column: mmc1.pdf-8-Unnamed_0; mmc14.pdf-13-Unnamed_0

Genes (37): MAPRE3 CLPS PEAK3 ZBTB7A IGF2BP2 IL17RD PPL EZR DOCK6 KCNN2 DPP9 FDPS DENR RAVER1 STK11 TLE2 PLK2 IPO5 NACC1 TMC2 EPHA7 PHKA1 PPP2R5D HSD17B11 MREG SASS6 CRB3 PRKACA SMARCA4 USP14 SLC35E2B TJP3 ACVR1B ATP4A PCDHA6 GNA11 EMD
Column: mmc1.pdf-8-DCTN3; mmc14.pdf-13-DCTN3

Genes (944): ANKRD6 LAPTM4B MORN3 CD1A OR2T1 ANKS3 VRK2 GK2 CTU2 CSTF2T ZNF610 FRRS1L FBL GAPDHS PTPN9 GNL3 MGAT3 UROD DKK4 UBLCP1 FOXH1 SMARCB1 ALG1 OR6B3 AAK1 GMPPA SLC36A3 WT1 PERP PRAM1 CA7 UPB1 PI4K2A SPHK1 MSH4 MED20 IPO5 TCTN1 TAS2R38 IL3RA N4BP1 KCTD18 FRMD7 DDX51 EFTUD2 ATP6V1C1 LGALS9 PIGT RRS1 CIRSR CEP128 SCYL3 TMC7 CD84 PARP9 THOP1 RPL39L SMC4 CD59 MSGN1 RHOV EDC3 TM4SF19 ITIH4 CRB3 SCN1B CD247 KCNJ15 CEMIP ITPA KICS2 ABHD3 CYP11B2 ADCK1 HINFP RPL12 EPHX4 METTL13 TRIM6-TRIM34 OR1S2 RIMBP2 DYNLT2 ESYT2 ICA1L CDCA7 COMMD8 FXYD5 CDR2L COPS8 SDF4 KCNA2 SAE1 AP2S1 ARHGEF6 BIRC5 FKBP7 SPAG6 CDK2 PFKFB4 NRXN1 COPS9 PTPN23 MOSPD1 INPP4A STRIP2 FUNDC2 RGPD5 DRICH1 PKD2L1 IL6 MYCBP2 SLC13A1 TVP23B ZNF302 ESPN CSAG1 PAPPA2 PTPN14 PGBD1 HYCC1 DRC10 TMPRSS13 DDX19B THAP12 GRK2 ERP29 ASB3 CD74 DNAAF4 ATP6V0E1 GPANK1 PDP2 RBM23 FBXO36 SMC3 IMP3 CCDC82 IFNLR1 STN1 PLPP1 DDX46 P2RY13 CCL3L1 STYXL2 BRCC3 PSORS1C2 MAPK7 PCDHA6 ATP6V0D1 RTRAF IP6K3 STAT5B KRT81 ERBB3 PABIR2 LRRC3 TJP3 OXSM TSC2 PCNX4 DDX39B S100A5 NOX5 PLOD3 ZNF425 GKN1 AIP JMY LPAR4 RBMX DHRS4L2 STK39 NXF1 TEX14 ALPK1 NTMT1 RNF215 SEC61A2 GTF2F2 NACC1 ZCCHC2 APOBEC3F FZD4 OGFRL1 ZNF71 CFAP299 RCBTB1 ECRG4 AURKA CEACAM20 FGFBP1 PI15 GTF3C6 ME2 LMBRD2 TBL3 MSH6 SEC31A SOAT1 FAM13A DPP9 MSH5 UST SHOC2 GDI1 KIF1A DOCK6 TIMELESS LMTK3 GLYR1 ANOS1 CKB EFNA2 SULF2 LIAS NME1 ABCG8 CCNB2 FGFR1 STK3 ELK3 DNAJB8 FHL1 AMY1A DENR DNAH10 MAP7 TLK1 PIK3CB ERGIC1 RAB3IP CPS1 NT5DC1 SNRNP27 TRMT6 ADAP1 DKC1 LYLDT1 DDR1 STK32A ALK DHRS1 ZC3H13 WDR55 DAB2IP GTPBP2 LAS1L TMEM42 CAPZB FAM184A RPA4 GATAD2B STX1B ZMIZ2 RPL15 LRRC18 GGA2 FASTKD2 SLC10A4 ARAP3 ACTR3B MOAP1 ATAD3B SP1 OR56A4 COG7 COX6B1 BLTP3A ZCCHC24 CEP72 ABCC11 SGSM3 MAST4 PIK3R2 ATP4A SLC5A2 WDR5 CFAP74 PDLIM5 DOP1B ELK4 IGF2BP2 NRN1 GUCY2F RUBCN ITPR2 ARID5A LAPTM5 ADPRS EMC8 PEAK3 GPR18 MCRS1 MAP1S SEC16B DNALI1 SELL MMACHC TNKS2 TXNDC12 TNIK FUT9 VPS37B CSNK1G1 SEM1 SEPTIN10 GRAMD2B ZBTB49 LMLN RAB37 TRIM26 PRKRA PRKAR1B DHX40 OPN3 MET PON1 ULK2 SNRPG BRIP1 NUP133 SLC25A53 SHMT2 ABHD16B ODF2L GLYAT NBR1 ARID2 OGDH TMEFF1 CEP192 SRR SLC15A4 DPPA4 LPL ZRANB1 NLRP13 CMTR1 NLRP1 MSANTD4 OTOGL TMEM216 TOPBP1 SEPTIN4 LDAF1 SLC28A1 PSMA2 SLC25A52 SRSF1 CCNK TCERG1 EIF4E2 GFOD1 KRT6C SLC5A11 CTNNBL1 OXGR1 PAFAH1B2 FAHD2B DMGDH PTK7 SLC8A1 ERC1 DIRAS3 HDAC7 BRD4 METTL18 RCE1 NGLY1 DICER1 YKT6 B4GALT7 MREG RPS6 TRIM14 DEGS2 PIK3R3 PLEK2 LILRB3 ZNF772 SMDT1 ARHGAP33 MID1 RAVER1 ZNF683 SCN1A SIRAL1 PHKA1 TRIM42 MAP3K10 CDK5RAP3 TSPY2 ETF1 CHD2 LCN12 TRNAU1AP AICDA ATP1A2 RET SERBP1 ISCA1 MXRA7 HLA-DOB PGLYRP1 COL4A5 NXF3 SYMPK PUS3 PAF1 HRC MFAP5 COA4 XRCC6 RTP3 TNFRSF13B MAGOH CALM2 GALNT3 CDON SNAI3 REXO2 SPC24 LHFPL5 STARD5 PIP4K2A RSL1D1 CCL28 FUT4 PRP4K CCL15 OIP5 CCN4 PTGS1 CEACAM6 AGBL4 MAPRE3 MGAT4A SNRPB ARMC7 STT3B BRAF CCDC174 NTAN1 DOCK2 POF1B MAP3K15 CRACDL GSK3A POLR1G DYNLRB2 RAB1B PRR23E MTSS2 CYFIP1 DACT2 PIK3C2A TLE2 CALHM1 CEL ITPR1 SCO1 FLT3 TMEM147 NPY2R PRKAR1A GLB1 MYDGF GABRA6 SPAG4 TPH2 RAN MPHOSPH6 PAOX KIF15 SUMO1 ACVR1B PRPF3 SLC1A7 RFC1 STAMBP HSPE1 DTX3 ASTN1 TAPBP FUZ DMKN NUP93 TMC2 ACRV1 DDB1 MMP16 PSMC6 LMO2 SRPX ANTXR1 C5orf24 TIFA ZC2HC1C HGFAC TBC1D25 TEX101 CPEB2 TMEM79 HNRNPA3 CNN1 OSBPL10 EMD FGFBP2 OLR1 UNC45A ELAC2 SGO2 COQ9 CARD11 ZNF592 ZNF398 MAOA UTP15 SERPINA2 CAND2 WRAP53 DRAM2 MYCN UFSP2 TMEM38B DECR1 PGK1 CTPS2 CYP4F22 ISOC1 ESRRA C1QTNF8 PLAU DLD EFNB2 HK1 TMOD1 KIAA0586 SPINT1 COQ4 RABL2A SH2D4B HKDC1 ST3GAL1 RNF220 DGKH LARGE2 CNPY1 EPHB2 LHFPL2 ATG16L2 TRAM1L1 FHIP1B P3H3 DRC1 TMPRSS6 ZBTB7A GNA12 STK11 GBF1 MIDN ICE2 HAGH PRKAG1 BMERB1 CHKB RSRC2 ADAMDEC1 CST8 SPDYA MAGEA9 H2BC15 OR51T1 HEXB SLAMF6 ZMYM6 SLC4A10 C1orf174 LRRC75B SNAPC1 HOOK2 CDC34 MECP2 RNF7 COPS6 PRKAG2 SPRR3 SORBS3 RCOR2 CRYBG2 MORF4L2 ENG PLK2 EPHA8 ART5 SLC5A7 EIF2B3 TTC29 HSPG2 SUMF2 TTC7A APOM IL1RN TLR4 FNBP1 ORC4 GNB1 CEP57 FNDC5 GAB1 ZFAND1 C5orf22 GALNT6 SASS6 THRA FAM162A MIA ULK4 FDPS CMPK1 CABP5 XAGE5 JAKMIP1 ABL1 INO80E KCNC2 DRC3 DNAH3 PLA2G1B BANK1 EPHA7 PIKFYVE TAS2R50 FYTTD1 IL36R EYA3 TMEM139 DCTN3 AEBP2 RIPOR3 SLU7 ADTRP MALL SMYD4 LCN2 MYLK TAF5L DAPP1 ZFYVE9 MRPS18B DPY19L4 IFIT3 MGAT1 CACNA2D4 PRPF39 DBI NOX3 PPP2R5D KIAA1958 MROH9 PENK PSMD2 GPBP1L1 COMMD4 RHEB UPRT LAMB2 MTARC2 GALNT14 HNRNPK SPACA3 MAK16 NISCH HSD17B10 APLNR ATRN CYP2A7 GRHPR NWD1 ASB6 ZNF396 HTR7 VGLL2 LYZL2 RPS6KA6 RIPK1 ENY2 MS4A3 EZR HCLS1 TMEM132D GPR15 APOC1 GPC6 OTUD7A NODAL PPFIBP2 BEND5 RBP3 CPED1 RAP2A DARS2 ZNF626 TPP2 SUPV3L1 ZNF18 UBXN1 SCNN1B SMAP1 RPL10A MATN1 CSNK2B B3GALT4 TAPT1 POLR2G FAM76A IGBP1 PGBD5 KCNN2 HSD17B6 AR NEK8 RLIG1 TXK HSDL2 KRT6B MBLAC2 SENP1 MPP7 NPSR1 CENPC FCN2 ZFYVE27 NDUFV1 ETFDH AMDHD1 HADHB PFDN2 EFHD1 PHACTR3 ANKRD26 IMP4 PPM1H CD58 DCUN1D2 ZNF827 C1QTNF1 CARS1 OPCML LDHC OR10A2 CEACAM19 FAM151B C11orf16 ARPP19 RIMOC1 H2BC14 ZMYM1 IGF2BP3 ZNF22 RPL7L1 BTNL2 CLK2 BEND6 NOXRED1 PLB1 AKR1C1 SRP68 SAMD7 KRT80 GLP2R KCNAB3 GMNN TBX1 SNRNP200 TUBD1 SMARCD1 SPAM1 MCM3 KCNMB4 ZNF134 MPV17L2 ACLY HEPACAM CD151 TEX9 PIK3CD PCP4 PDK3 DERL2 ORAI2 CEACAM21 ASB16 ATP5F1E DYNC1H1 CERS6 MITF TAS2R14 SPAG16 MGST1 TRIO GNA11 FZD7 AHCYL1 TRIM32 IPO13 SLC49A4 GOLM1 SRGAP3 PAXBP1 SMARCA4 SCG2 EEF1A2 DACT1 ZNF385B LENEP APBA1 GTF3A ARL8B BAALC LPXN TINAGL1 MFAP3 CCDC18 XKR8 SEPTIN1 FBXW5 EYA2 FSD1L NADK2 NOL7 SLC2A5 LPIN2 SLC16A6 PCYOX1L FBXL17 TOM1 PDE6B INCENP RAD9B CCDC78 APOL1 HP1BP3 MAP3K14 IFNAR2 RPP38 LRRC8E CPXM2 DYRK3 IRGQ PGAP6 CENPO FUT6 HINT2 CD82 CLPS TAX1BP3 USP14 MMP21 SCO2 PSMC4 ZFYVE1 VPS13D TECTB IGF2BP1 TIMM10B TAS2R10 USP44 MTX2 IL17RD SLC4A3 CDC40 PRXL2A ACTA2 SLC39A11 ADM2 ANKRD13D BPIFB3 CCDC197 RBM10 ORC1 ANKRD22 DPP3 EGR1 LMBRD1 PRPF18 MAP9 COPB1 PRKACA TOMM7 SRP54 HSD17B11 ALS2CL SUSD6 BAAT IGF1 OSBPL3 CDH6 SLC28A2 GARRE1 NKIRAS1 PRKCQ SEPTIN5 MKNK1 CNOT2 CAMTA1 CLCN5 TXNDC16 CEACAM3 CPSF1 PNISR KIF5B CDK11B FGL2 KCNN3 ALPK2 NDFIP2 MSMO1 TAGLN3 GREM1 HDIP1 CFH TBX15 LRRTM3 TAF10 HPGDS TWSG1 LIPH QPCTL TIPE1 DLST ZDHHC11 PPL ZNF485 SEMA3B CCNT2 ZFP69 LYG2 ANGEL1 OCM2 DPYSL5 ELMOD2 PABPC3 DDX28
Column: mmc2.xlsx-Sheet1-Unnamed_0

Genes (942): CAND2 ETF1 TTC29 ESRRA TAPT1 SLC4A3 LAS1L ETFDH ACLY SP1 PLB1 GTPBP2 DDX46 RCOR2 SNRNP200 GARRE1 VRK2 B4GALT7 HDIP1 RTRAF IP6K3 KCNA2 MAP3K15 ACVR1B IPO13 PFKFB4 TPP2 ACRV1 TRIM32 CEMIP MAP1S MTX2 LAPTM4B TOM1 STK39 SHOC2 SEC31A AHCYL1 DDX28 WDR55 DAB2IP BTNL2 SUMF2 SLC36A3 LYG2 AICDA SPAG16 METTL13 PGAP6 FAM151B MPHOSPH6 SLC2A5 C1orf174 ERBB3 TUBD1 SPAG4 FASTKD2 HSPG2 DBI TAS2R10 SLC25A52 SEPTIN4 NISCH MYCBP2 PTK7 NUP133 C5orf22 DMKN COPS8 ICA1L CARD11 ZNF592 FUT9 KCTD18 SHMT2 GALNT3 DAPP1 TBX1 NDUFV1 BIRC5 CYP11B2 MORF4L2 GMNN MAP9 TIMELESS SPAM1 GALNT14 DEGS2 IFIT3 ARHGEF6 TRNAU1AP TIPE1 STAMBP ZNF385B TXNDC12 UBLCP1 THAP12 C5orf24 MPV17L2 YKT6 NWD1 TRAM1L1 EIF2B3 P3H3 NOX5 NME1 PTPN9 GLP2R ME2 SEC61A2 ANKRD6 SLC49A4 TMEM139 PEAK3 DCTN3 SNAI3 CTU2 CDON DDR1 ZFYVE27 HCLS1 PGK1 CYP2A7 FAM13A CSTF2T APOBEC3F SCN1A TBX15 RUBCN OR51T1 GUCY2F SRR DICER1 NTAN1 FGFBP1 PGBD5 ELAC2 PAFAH1B2 IL3RA ARMC7 HDAC7 DRICH1 CCDC18 FOXH1 IL6 PDK3 PPP2R5D KCNMB4 FBXW5 SENP1 DNAAF4 MAK16 SH2D4B CD74 ARHGAP33 ZBTB49 MAPRE3 HRC SLC10A4 APOL1 MSH6 SGO2 CCDC197 INPP4A HK1 CFAP299 CEL RPL39L DNAJB8 AR ABCG8 CEP192 TOMM7 PLK2 ABL1 NOXRED1 PHKA1 RFC1 C11orf16 PSORS1C2 PPL ELMOD2 PRPF3 ATG16L2 RPL10A PHACTR3 NLRP13 SEC16B PGLYRP1 CRACDL ATP4A PON1 PIK3CD IGF2BP1 RET TAF5L DOCK2 N4BP1 GREM1 CRB3 MAPK7 GNA11 NRN1 LRRC18 CCNT2 RPA4 GLYR1 INO80E OR10A2 MCM3 IMP3 NXF1 UFSP2 NOX3 MTARC2 FXYD5 ZRANB1 CMPK1 LMLN GPR18 TCTN1 PSMC6 MGAT3 BANK1 GAPDHS ANTXR1 XAGE5 LILRB3 PABIR2 ADTRP ALG1 CPSF1 DPYSL5 DRC3 BAALC TMEM42 NOL7 NGLY1 APBA1 RHOV TNIK ESYT2 IGBP1 SCYL3 FCN2 TMPRSS13 LIPH SIRAL1 MAST4 NRXN1 QPCTL NPY2R MROH9 SMARCA4 IPO5 SNRPG TMEM38B NUP93 DRC1 ARID2 POLR2G KIF1A SPINT1 EYA2 SMC3 LAMB2 TSC2 LGALS9 RSL1D1 MXRA7 SPACA3 SUMO1 MTSS2 HKDC1 SLC28A1 RTP3 SRGAP3 WDR5 PFDN2 CD1A PUS3 DCUN1D2 DTX3 NTMT1 JAKMIP1 BRCC3 TEX101 CACNA2D4 CENPO STT3B ACTR3B MITF KIF15 DPP9 VGLL2 GRK2 SMARCD1 CKB TRIM6-TRIM34 SRSF1 HP1BP3 HSDL2 PRPF39 MYDGF TVP23B OGDH B3GALT4 RNF7 MYLK RNF215 PI15 ZDHHC11 KCNN3 ZNF22 PPFIBP2 BRD4 ANKRD13D PRP4K GMPPA SEMA3B CFAP74 EFNB2 STK3 RPS6 CPXM2 DKK4 ELK4 DNAH3 DERL2 SRPX DDX19B SOAT1 ATP6V0D1 ABHD3 CCN4 PTPN23 EFHD1 TXNDC16 HPGDS HGFAC CMTR1 EPHX4 NEK8 FRRS1L IL36R CCL15 SPDYA OPN3 TMEM216 PIKFYVE ABHD16B PTGS1 RPL15 SYMPK MREG BRAF COPB1 GPR15 RAB3IP CNN1 PI4K2A EPHB2 PKD2L1 RIMOC1 NODAL PLOD3 CNPY1 TRIM14 PDE6B STK11 GLYAT SASS6 PCNX4 MYCN ZNF425 SLC39A11 SMARCB1 TLR4 CFH FNDC5 STRIP2 GGA2 IMP4 CENPC CARS1 SCO2 CEACAM21 DYNLRB2 CDC34 TOPBP1 CTPS2 GRAMD2B MAP3K10 FUNDC2 RBM10 MMP21 SLC1A7 WRAP53 LCN2 FAM76A MMP16 RPS6KA6 GRHPR NBR1 ZNF485 CSAG1 GBF1 H2BC15 ZFYVE9 KCNC2 ZNF827 TINAGL1 DYRK3 THOP1 CLK2 TECTB APOC1 KCNAB3 NDFIP2 LRRC3 DIRAS3 CD247 SERBP1 TLK1 SLC16A6 ZCCHC2 COQ4 TAF10 GNB1 EPHA8 COQ9 OR2T1 CDK11B FRMD7 TPH2 TXK DACT2 ITPR1 NADK2 SPHK1 CA7 LMO2 KCNN2 PIK3CB CPS1 EDC3 ARPP19 CD59 SNRPB TEX14 PRKAG2 SLC5A2 LCN12 CDK5RAP3 PABPC3 PAOX ALPK1 ATP6V1C1 EFNA2 ST3GAL1 ARID5A PDP2 PIGT ATRN MSH5 C1QTNF1 RBP3 CYFIP1 IGF2BP3 DYNC1H1 ABCC11 ZFYVE1 IL1RN RNF220 ANGEL1 DENR PRKAG1 EFTUD2 LMTK3 KRT81 OR1S2 OLR1 RABL2A UPRT FGFR1 NKIRAS1 CABP5 ADAMDEC1 C1QTNF8 ARL8B LMBRD1 ZNF398 OSBPL10 PRKACA CALHM1 ULK2 SLC28A2 TEX9 SELL LIAS DOP1B NT5DC1 DHRS1 ALPK2 HYCC1 TRIM26 PAXBP1 VPS37B FHIP1B SPAG6 RSRC2 SMDT1 PLEK2 ZFAND1 ATP6V0E1 DPPA4 PRKAR1B MIA LDAF1 CERS6 LYZL2 MOSPD1 EEF1A2 EYA3 MAGEA9 TMC2 SUPV3L1 WT1 CD151 RIMBP2 CHD2 ASTN1 IL17RD GOLM1 ICE2 STK32A LRRTM3 FAM184A COMMD4 TAX1BP3 SLC5A7 RAD9B POF1B EMD MED20 SLU7 MPP7 HSPE1 TNKS2 SCNN1B TAS2R14 ZNF626 GALNT6 CALM2 TRIO FAHD2B PLPP1 HAGH ZBTB7A DGKH LAPTM5 PSMA2 MRPS18B CD82 DPY19L4 STN1 KIAA0586 OGFRL1 TNFRSF13B FUT4 FGFBP2 EPHA7 CD84 MOAP1 ZNF18 PAF1 ITPR2 DOCK6 CPEB2 ATAD3B APOM FAM162A SPC24 CRYBG2 MCRS1 AKR1C1 SRP68 CDC40 PENK KIF5B ZMYM6 DMGDH OSBPL3 ANKRD22 IGF1 FDPS ADAP1 FUT6 CEP57 TMOD1 GTF3C6 RLIG1 UST MGAT1 KCNJ15 UTP15 PRKAR1A RAN COG7 CCNB2 ZNF302 CAPZB ZC3H13 HTR7 SEPTIN1 RPP38 OIP5 JMY PAPPA2 COX6B1 ALK CEACAM20 RAB1B COL4A5 TAGLN3 SORBS3 FSD1L ANKS3 SRP54 LHFPL2 LRRC75B MSANTD4 GABRA6 ADCK1 DDX39B SDF4 ULK4 HEPACAM AIP RBMX APLNR PERP UBXN1 CDH6 LPIN2 MSMO1 POLR1G SNAPC1 PDLIM5 CDCA7 MAGOH ISCA1 CST8 AP2S1 LYLDT1 TMC7 MAOA GFOD1 KRT6B PIP4K2A CTNNBL1 IFNLR1 DLD RBM23 FBXL17 LARGE2 NPSR1 CCNK NLRP1 ODF2L IFNAR2 PPM1H MATN1 VPS13D KRT80 DDB1 SCO1 GLB1 GNA12 SLAMF6 CCDC78 DACT1 GPANK1 CPED1 MS4A3 TCERG1 COPS6 STX1B BEND5 CEACAM19 TRMT6 THRA GPBP1L1 ATP1A2 MGAT4A ZNF71 TIMM10B IGF2BP2 OXGR1 TLE2 DLST PRR23E ESPN OCM2 SEPTIN5 BMERB1 ANKRD26 CLCN5 ERP29 DHRS4L2 KICS2 ART5 ENG HINFP P2RY13 TRIM42 RIPOR3 ARAP3 TMEFF1 SLC25A53 TBC1D25 PCP4 FNBP1 AURKA MECP2 MSGN1 SPRR3 TTC7A DRC10 FUZ ZCCHC24 DKC1 HSD17B6 CDK2 PIK3R3 HLA-DOB ADPRS CEP72 EZR UPB1 PRXL2A CCL28 CEACAM6 MGST1 FBL PSMD2 FKBP7 SERPINA2 UNC45A FYTTD1 USP14 SLC13A1 FZD4 LHFPL5 IRGQ CSNK1G1 RPL12 SLC4A10 CLPS AMY1A EIF4E2 PTPN14 ERC1 DECR1 RPL7L1 ZFP69 CIRSR PRPF18 OXSM GDI1 HEXB MID1 BRIP1 CCDC174 RRS1 EGR1 CYP4F22 ZNF134 LMBRD2 AAK1 DNALI1 DRAM2 ALS2CL PARP9 BEND6 TMEM132D PIK3R2 TWSG1 RHEB TAS2R50 KIAA1958 FZD7 PRKCQ COPS9 ISOC1 CDR2L OPCML SMAP1 XKR8 CCDC82 DNAH10 HADHB ANOS1 DMAC2L ADM2 CNOT2 OTOGL GSK3A SCG2 ORAI2 TIFA TM4SF19 GK2 TAPBP PCDHA6 HSD17B10 HINT2 KRT6C TBL3 SUSD6 DPP3 ELK3 BLTP3A MET DYNLT2 RCBTB1 ASB6 OTUD7A ENY2 ZMYM1 HOOK2 MFAP5 HSD17B11 ASB16 CSNK2B CCL3L1 ITIH4 S100A5 LPL MMACHC COMMD8 SAMD7 DHX40 MAP7 ASB3 GPC6 LDHC UROD SAE1 CEACAM3 HNRNPK PLAU PNISR SEPTIN10 COA4 TMEM79 SLC15A4 TMEM147 CAMTA1 SGSM3 INCENP SLC5A11 ORC1 H2BC14 GKN1 REXO2 NACC1 MIDN XRCC6 ERGIC1 BPIFB3 ZC2HC1C SNRNP27 MORN3 MBLAC2 AGBL4 GAB1 AEBP2 SMC4 RAVER1 PGBD1 GTF3A MAP3K14 AMDHD1 ZNF683 TJP3 LPAR4 ZNF772 STARD5 PCYOX1L CHKB LRRC8E TMPRSS6 FLT3 LPXN GTF2F2 RAB37 SCN1B CD58 RCE1 OR6B3 ORC4 ZNF610 MSH4 GATAD2B RIPK1 DARS2 ZNF396 RAP2A STAT5B FBXO36 ITPA TAS2R38 SMYD4 OR56A4 FHL1 ECRG4 PLA2G1B SULF2 SLC8A1 MKNK1 HNRNPA3 PRKRA ZMIZ2 LENEP PRAM1 PSMC4 MFAP3 METTL18 EMC8 BAAT TSPY2 PIK3C2A USP44 RGPD5 FGL2 GNL3 CEP128 NXF3 MALL DDX51 ACTA2
Column: mmc3.xlsx-Table_S2-Unnamed_0

Genes (48): KRT6B HCLS1 SCN1B MREG AMY1A CLPS KCNN2 ATP4A PHKA1 LARGE2 TMC2 STK11 PKD2L1 HADHB SMARCA4 TAF5L HSD17B11 SLC28A2 RAVER1 GOLM1 GAB1 MGAT1 PPL KCNAB3 ADAMDEC1 MAPRE3 PLPP1 EPHA7 KIF5B AAK1 BRCC3 NEK8 CLK2 TEX101 IL17RD PI4K2A AP2S1 ACTR3B SELL DYRK3 IPO5 FZD4 SPRR3 GPBP1L1 PCDHA6 CEACAM6 PHACTR3 DPP9
Column: mmc4.xlsx-Table_S3-Unnamed_0

Genes (37): PI15 FGFBP2 SLC39A11 CERS6 FUT4 DBI RCE1 IGF1 NRXN1 FBXL17 NME1 LRRTM3 CDCA7 FYTTD1 RLIG1 PERP NTMT1 IGF2BP2 PABPC3 SCG2 NOX5 DENR HSD17B11 MATN1 GPBP1L1 RET STAMBP SLC4A3 EFNB2 EEF1A2 SRPX PRKACA EMC8 OPN3 NACC1 FAM162A UBLCP1
Column: mmc5.xlsx-Sheet1-Unnamed_0

Genes (66): TIPE1 STK11 HP1BP3 PRKACA AR FUT6 SLC28A2 SCN1A FZD4 PKD2L1 CNN1 DCTN3 AURKA MIDN TEX101 SCN1B EMD NME1 MSH6 GSK3A KCNAB3 GATAD2B MAP1S RCE1 PLPP1 GNA11 TMOD1 EPHA7 CEP72 CEACAM6 ACVR1B ATP4A LPL ZBTB7A EZR SRPX DOCK6 ANTXR1 SELL PCDHA6 CDC34 CALM2 MREG SGO2 ABL1 PEAK3 TMC2 IGF1 LRRC8E TJP3 DPP9 TLE2 RAVER1 PLK2 HOOK2 SMARCA4 PRAM1 KCNN2 MAP9 PERP USP14 STT3B NACC1 CRB3 EFNA2 AAK1
Column: mmc6.xlsx-Sheet1-Unnamed_0

Genes (59): PCDHA6 STK11 CCDC18 PPP2R5D DENR PHKA1 ZBTB7A PLK2 IGF2BP2 CLPS MAPRE3 RCE1 FZD4 GOLM1 SASS6 EMC8 MSH6 USP14 ACVR1B LPL TJP3 PEAK3 PPL GATAD2B GNA11 ATP4A SGO2 MREG RCOR2 KCNN2 SHMT2 GAB1 RAVER1 ACTR3B NACC1 PLPP1 EZR IL17RD NME1 EPHA7 GPBP1L1 IPO5 DPP9 MCRS1 KCNAB3 BRIP1 CNN1 KIF5B HSD17B11 SRPX PRKACA FDPS EFNA2 DOCK6 EMD SMARCA4 CRB3 TLE2 TMC2
Column: mmc7.xlsx-Table_S4-Unnamed_0

Genes (15): ATP4A KIF5B PEAK3 DENR LPL TIPE1 CALM2 TAF5L IGF2BP2 ACVR1B CLK2 SASS6 DCTN3 FDPS TLE2
Column: mmc8.xlsx-Sheet1-Unnamed_0

Genes (1212): UPK3B HOXA13 SUN1 ESYT2 BAZ1B PMPCB PWWP3B MAP4K2 MYO1D DDX41 BCL7B CPEB2 LIMS2 UPP1 SHANK1 C1GALT1 SFN DUSP6 PHF14 N4BP2L2 LTA4H SNTB1 KRT32 NR4A2 SNTA1 DDX20 MAPK8IP2 BCL2L15 NCALD TNFRSF10D MSRA SLC1A3 SVEP1 OASL NPIPA1 TAPBP BMP6 NUB1 CALD1 METTL27 LPCAT1 FOXN4 NPIPA6 RNF43 NRF1 ALOX5 NMB TSPAN5 JAG1 HEPH DYRK3 MNX1 ZNF212 EIF3B SEC61G AQP3 CXADR TBX3 KDSR GPC1 POLR2J FADS2 NHERF2 PKIB BBS2 KCND3 MAML3 MKRN1 PAXIP1 SIK1 SND1 NBPF9 MINDY4 CFAP57 ARPC1B RIMBP3C PDE3B AGAP5 LUC7L2 ZIC2 TOP6BL MROH6 TSC22D4 HERC6 ADRA2C WTIP C9orf85 DMTN COTL1 PITPNC1 SPOCK3 LPAR1 AK4 KLHDC7B HERPUD2 SULT2B1 ARTN SULF2 KCP CYP4F12 DENND5B PSMB9 DNAH10 MYRIP TCF7L2 DDX50 PAN2 PEAR1 FBXO10 NYAP1 ATOH8 SLC2A6 MDM2 GPRASP2 ZNF775 CPQ LOXL4 AGA INAVA FSTL3 SAMHD1 TANK SYPL1 MFGE8 LOC102724428 RPF1 IFT22 CDK13 MMP24OS CCN3 TIMP1 RIOX1 ZNHIT1 CCNL1 TBX2 ANXA10 MMEL1 RBAK CAMKMT CORO2B ANO4 KRTAP3-1 HDAC9 ANKRD36C COX11 RAB12 KRT83 GJA3 UCP2 S100A5 SYT8 KCNC4 ZNF385A MIA KRT8 EPHA4 VPS50 PPP3CA APOBEC3G LGALS3 GSDME CRBN FLII HCLS1 LIMK1 FSCN2 CEP41 GEM SH3BP5L ZNF251 H2AZ2 SULT1A4 SH2B2 MUC3A TUBA1A FIGNL1 BBS9 TCN2 SASH1 ACHE NCMAP ERLN TECPR1 SLC25A10 ANGPT2 PPARG ZNF814 GLCE DOK7 ZNF516 CLDN2 EMC3 HIVEP3 HOXA10 MERTK LETM2 PDIA4 NLRC5 GJB5 SLC35F3 ROGDI CD33 ORC5 ADAMTSL4 RBP4 MINDY1 IFT56 FHL3 KIAA0040 PCOLCE RGCC PACSIN1 INTS15 SLC25A13 CELSR3 MLLT3 TSC22D3 SYT1 LAD1 MEF2C GLCCI1 SLC27A6 FASTK FITM2 MEPCE MRGPRF CCDC85A GRB10 ACTG1 APOL3 SLC25A24 GJB4 HMCN2 HOXB8 DGAT1 LONRF1 JRK ATP5MF-PTCD1 SRC ITPKB PDXK CLEC18B ZNF500 AMDHD2 TMEM106B TKT NEDD9 UBE2E2 PHLDB2 B9D1 SERPING1 DENND2C TSPAN13 OGDH POLI RPL17-C18orf32 FOXO1 NDUFB2 PEG10 MECOM ZYX PGRMC2 ZNF711 PLEKHG4B MDK KRT13 TCEA1 PSME2 NT5C3A THRB RABGEF1 WNT9A ZNF316 ARID3B FJX1 NBPF12 RP9 CPOX RBM28 ZNF84 LPAR5 RBM39 TMSB15A CCND1 LLGL2 ZC3HAV1 EFCAB12 PSPC1 CRABP2 AK3 CARNMT1 PDZD8 UMAD1 RGS4 ALDH3A2 TMEM37 KLK1 USP42 CAMLG SLC12A9 FEM1A CYP24A1 MRPS31 RAC1 POMZP3 RNF152 CAPS2 ABHD11 TSHZ1 ETV1 NES PRICKLE2 CHST4 HSPB1 NMI LAMTOR4 PRKD2 AP5Z1 IFIT1 CFAP70 NEURL1B PITRM1 SOX4 BCAP29 RAB6B CAPN13 SKIDA1 IL11RA SACK1H PRDM11 CKMT1B ARF5 MXI1 ANXA8 BMERB1 SERPINA1 PRKAG2 RINT1 COBL SLC37A1 NIPSNAP2 COL12A1 SLC25A40 MEIS2 EXOC1 SLC33A2 PPP2R3A FAM8A1 RBCK1 SH3BGRL2 NAB1 TENT5C UBE2D1 CD58 TTYH3 VKORC1L1 CHCHD2 SUGP2 KCNQ4 SEPTIN9 DDX60 TCAF1 PLEKHD1 ATF6B MARVELD1 TNFSF18 COCH ZC3H12B PAK4 CLDN3 BIRC6 CCZ1 UBE2H PODXL CPSF4 TNFSF4 LRWD1 SRI CYTH3 HCN2 CAV1 OFD1 SLC37A2 FASTKD4 SERTAD4 NDUFAF3 CHST12 IFI44 SCRN1 PIGV GPR15 FAM220A CBFA2T3 TAF1B RNF13 XRCC4 PAPSS2 TRIM14 KIAA0319L CAPN3 PPP2R5A SGCE SATB1 ZDHHC4 PLCD3 DDIT4L CR2 ZNF12 EPB41L1 DIRAS3 NIBAN1 SACK1A STK3 PTGES ZNF365 B3GALT1 SOWAHC POLM WWC1 BAIAP2L1 A4GALT PARM1 PLA2R1 COL11A2 MOAP1 DSC3 PLEKHS1 EPS8L3 MDFIC COA1 UBE2D4 ZNF746 PLXNB3 AGPAT5 KRT7 MSTN DNER CCDC68 GALNT4 MYH14 LIPG NR2F1 KLHDC7A KLHL31 TWIST1 ODAD2 FAM3C ADAM19 RNASE4 CPT1B RIGI MYO5B CACNA2D3 MAPK13 FIBCD1 PARP12 STX1A TRIM26 KCNH2 DAGLB ACTN4 HOXB2 RARG KIDINS220 CBX3 CLMN TSPAN33 OPLAH KLRC3 AOPEP CHD9 AREG ATP5MF SH3RF2 PPP1R21 ORM1 WIPF3 NPTXR ZKSCAN5 PLXNB2 SCG2 DBT GLRX IFI35 GLDN SMO EEPD1 PALS2 TRAF7 AZGP1 LRPPRC HYAL1 PSMA2 KLK8 NFKBIZ DPYSL5 PTCD1 ARHGEF35 FKBP9 UBE3C LAMA4 SPON1 NECAB3 GALNT11 CAPN1 BCO1 IMPDH1 TSG101 TRPV1 FOXA1 STARD3NL CDH22 MYO1E TSPAN7 TMEM181 FRMD8 MICALL2 PCCB CLDND1 STOM GTF2IRD2B SMPD3 RALA MAPKAPK3 IGF2BP3 TMEM248 FAM216A ZSWIM5 RBM46 CXCL2 HRCT1 CYP2E1 CAMK2N2 GARS1 ORMDL1 KLK11 ZNF777 LY6D CTBS SPMIP4 VPS18 NSUN5 CCT6A SLC4A2 TRIB3 ZSCAN25 LGALS9 GGH BEX2 ABITRAM IL20RB AMBP PDGFC AGAP3 GNA12 ABCF2 SATB2 LDB2 KLRC2 TNFAIP2 TGFBR3 PBX1 CRP CAPZA2 GDF11 DHRS3 EEIG2 ATP6V1F AP1S1 KLHL30 ATP8B3 NUPR1 PLAAT3 KIF1C MIOS MACO1 CATSPERQ HOXB6 DEF6 TES CASTOR2 SMARCA2 IFIT3 RFLNB ELF3 CREG2 TRIM56 SH3BP2 TM4SF18 MAP7D3 ALDH4A1 THTPA PROS1 CYP4F3 GCHFR DYNC2I1 ARPC1A FKBP1B TRAPPC14 DTX3L SSBP2 PLCL2 CHST11 SULT1C2 SLC43A2 MAN2B1 TPST1 TMEM87B MPLKIP MAOB FHAD1 NAPRT EXOC4 TNNT2 NFE2L3 SMIM29 EPSTI1 SMTNL2 CMPK2 CNP DDX56 SEMA4B KANK3 GABRE ELFN1 POLR1F RNF145 CXCL8 FAM241A COL6A3 UGCG DDX5 ERFE ARHGAP40 TMOD2 GUSB PSPH S100A10 TUSC3 REPIN1 SLC35B4 ZBTB10 ENTPD8 GATA2 CYP2R1 LARGE1 PIGG PON1 MGAT5B GNB2 DNAAF5 ANKRD1 GPNMB CALU PDE4B METTL2B BANK1 SRD5A3 BRAT1 ARRDC4 CAVIN2 ZBTB42 DNAJC12 CIMIP2C DTX2 CRCP BHLHA15 POLD2 AGFG2 CLCN1 DAAM1 VWDE ACE TSLP VOPP1 PLEKHA8 DKK1 KIRREL2 IRF9 SAA2 AASS MST1R CD82 OAS1 ARB2A LRP1B MMUT IL17RC THBS3 CDK6 SNX21 EPHB6 SECISBP2 NUDCD3 PRKD3 BUD23 SLC25A35 ANKRD2 ENKD1 ISG15 LRG1 NME7 LIG4 LIMD2 MOB3A F3 ZNF23 C3 CCDC126 BMP7 CALCB ARL4A TAF9 NUP42 TAF6 STING1 FSCN1 KRT15 SCUBE1 MDH2 RRAGB PCSK9 BOD1L1 KCNK9 BOLA2 NFIB NAIP VPS41 CBX5 KDM3B EIF4H SLC9A9 ETV7 FLNC RAMP1 ADIRF CTSD GINS2 MMP13 HSH2D KLK6 KLHDC10 TTC7A ACAD11 KRT16 WIPI2 HP DNAJB6 PRRT4 A2M WDTC1 PTCH2 CRACDL C19orf33 GLS C1QL1 EIF2AK2 GPSM3 ATL2 TNFSF12 GCLM CYP39A1 TSPAN14 SLC38A12 KRT19 EGFR BZW2 PHKG2 ASL MTURN NT5E TRIM45 RAD51D FHOD1 PTH1R LURAP1L SAMD9 OPN3 PTAFR PABPC1L KIAA0513 BTD RPS6KL1 ADCK2 FAM20C MEX3B CCNL2 WDFY1 ORAI2 HMGN5 NECTIN3 EPN3 IGFBP6 KLK10 RIMKLA MAD1L1 KLRK1 TMEM154 SYTL2 WNT7A WNT7B ACOX1 PHYHIP LYNX1 CDIN1 ACOX2 ADGRA3 TRIM69 RNF128 ALPP TNRC18 LMBR1 UNC5A CAPG FGA NEU4 PARP9 MEIOSIN SLCO3A1 FBXL17 ARHGAP27 CSRNP3 CLDN12 RPS6KA5 ERAP2 HIP1 PLCB2 ABCB8 PABPC3 MUC1 PAX2 TRPV6 MBLAC2 ZNF282 ABCA12 EPHB4 SUGCT SAMD13 KBTBD2 ADSS1 MKLN1 NLRX1 PCSK7 TM9SF2 RBKS APOL1 MALL PYCR3 MPP2 CTNNAL1 CHMP3 ZDHHC6 SBNO2 ALDH1L2 PSMC3IP SIX5 RAP1GAP ALG13 CEMIP TMED4 MLXIPL SUMF2 HOXC4 PDE5A ALB PLA2G4A CYRIA APOA1 HECA RGS6 METTL6 TXNDC5 PURB LRRC61 LOXL2 CLIP2 CLDN4 VSNL1 COL1A1 KLF9 EIF5A2 ERMP1 SLC2A3 CILK1 HTR1D MBNL3 SPTSSB TRIP6 YKT6 MARCKS EIF4E3 RHEB VWA5A TYW1 NFATC4 SLX4IP FBXO6 SELENOP WDR72 TSSK3 INTS1 FA2H ITIH4 DNAAF11 RERG PRKCH MCAM KLHL7 TTC22 MRM2 LAMP1 ZC3HC1 MAP3K11 CDK5 DPY19L1 LRRCC1 OAS3 SEMA3B ZFAND2A PRKRIP1 SPICE1 STX1B NLRP2 ARL4C CHP1 DNAJC30 EDA DENND2A G6PD TUBB4A EPPK1 GSTK1 PLEKHG6 TIMP3 PADI2 ETFRF1 PCCA CDKN2B CKMT1A KLK7 CAV2 NBPF10 RXRA IGF2BP2 DBP PCDHGA10 PHF11 PCDHGC3 ZNRF2 KLHDC2 ALKBH4 FKBP14 CEACAM5 MBOAT2 CUL1 RAPGEF5 UTP14A CTHRC1 RAB26 CDA MISP PLGLB1 SPEG SWAP70 YPEL4 OAS2 LRAT FMC1-LUC7L2 ARPIN-AP3S2 ZNF595 LSM8 SEPHS2 FTL TAX1BP1 DHRS2 HNF4G BIK TMEM120A MYC RBM48 IRF5 URGCP ENPP2 IFI6 PIK3C2G GRID2IP FAM184A SGPP2 SLC1A2 LGI3 ACSL5 CARD11 MALSU1 HMGA2 LRCH4 GPR176 CAPN6 CPLX1 PPIA EIF2AK1 DLD TNC TCEAL4 SPARCL1 SLC29A4 SACK1E CARM1 DHX58 GDAP1 BRI3 RALGAPB TLR3 ZNG1E ARHGEF5 PARP10 MMP14 PLEKHH3 TEX9 TBC1D19 NCS1 SDCBP2 TPM4 FOXK1 GGCT RFFL WDR1 POPDC3 SYBU DLG4 USP27X INHBA IRS1 PMS2 SCN9A TIPE3 ITPK1 ZBED2 KDELR2 ENC1 GLIS3 SEPTIN7 IGFBP3 CRYBG2 CYP2C8 ZNF283 AKR1B1 CYB561 ZNF518B ILDR2 GALK2 TSPAN12 DTNA PRKACB TBL2 LSM5 PELI1 INHBB EHF RRP7A PDE4D NFE2 LHX1 ATP6V1C2 PROSER2 STK32A MEGF9 GPC4 KLK5 RHOBTB3 FLNA USP18 ZNF22 BDNF YAE1 CNPY4 POF1B ADCY7 KRT23 AVL9 ZNF697 MSLN GCC1 AK1 ALDH3B1 ZNF608 KICS2 STK17A NDUFA5 CDCA7L MOB3B HUS1 RNF216 CEPT1 HYI SCNN1A SRRM3 WASF1 TFR2 ENTREP2 ATP6V0E2 PCDH7 POR MAFK BST2 CSTA CYCS YAP1 CXCR4 TPGS1 NOS3 TMEM8B CNN2 RILP RIMBP3B RIMS3 BACE1 STRIP2 MRPL32 ENTREP1 STMN3 CCDC74A ARF6 STRADB CCDC116 SFT2D3 GLMP XPNPEP1 NBPF19 ITGB8 PDAP1 GABARAPL1 B4GALT5 PROCR NAB2 CASP2 ADAM28 SP4 MOSPD3 TAT MINAR1 SYNM AHR FYN HIBADH TBC1D2 GALNT3 GOLGA6L4 VMA12 SERPINC1 SYAP1 CYREN TSPAN15 UNC13D BEND7 BCL11A FAH HSD3B7 COL4A3 RIMKLB ZMAT1 PAIP2B RMND5B KLF12 FER1L5 IAH1 CCDC14 SULT1A1 FOXC1 KLRC4 CUX1 HOXA9 MBLAC1 ANKMY2 MAN1A1 FOLR1 KITLG TAF10 TMEM270 HELZ2 CAVIN3 LSP1 RCC1L IFTAP ORMDL2 PAM HNRNPA1L3 PHOSPHO1 FAR2 RFTN1 MBTD1 CCZ1B MATCAP2 RRP12 GJB3 RPA1 RAB3D FABP6 HEXD SLC22A31 MYEOV ALDOB MRPS17 DPP4 KCTD16 SECTM1 GGA1 COPS6 HOXA5 EREG PRKAB2 COL17A1 XAF1
Column: mmc10.xlsx-Differently_expressed_in_2D-ensembl_gene_id

Paper: PMC12230241 (part 1 of 3)
